Source: Rummagene, which extracts columns of genes from supplementary tables. Genes are given as human symbols even where the study used another organism, and not in the table's order.

Genes (76): AAK1 ABCC5 APOLD1 ARAP2 ATG2B BTBD9 CDK11B CEACAM21 CLN8 CTCF CUX1 DDX52 DNMT3A DYNC1H1 EFHB EIF2B4 EP300 EYA3 FANCA FBXO32 FEM1B GFOD2 GLS HAUS3 HDLBP HORMAD2 HTT IARS1 IFNG IRF2 KDM4A KDM4C KIAA0232 KIF3A LPCAT3 LRRC24 MCTP1 MED26 MPHOSPH9 MRPL21 MTCH1 NELFCD PDE7A PDS5B PHACTR4 PI4KA PLAA PMPCA POT1 PPP1R21 PRKDC PRPF6 PURB RAB7A RABL6 RALBP1 RIC8A RNF157 RNF216 RPS19 RPS6KA3 SHARPIN SLC38A10 SNTG2 STAT3 TMTC2 TRA2A TRIT1 TTC9C UBE2G2 UBR1 URI1 VPS13A XPNPEP3 ZCCHC7 ZNF41
Column: pnas.2013194117.sd02.xlsx-STAT_3_vs_all_other_breakpo_2-Unnamed_4

Paper: PMC7777207
